Paper: PMC8702472
Gene lists read by software from the paper's tables and supplementary files (Rummagene). Names were converted to human gene symbols, whatever the organism studied; row order is not kept.

Column: v1.xml-Table_3-Unnamed_0
Genes (42): FOS, FOSB, FOSL2, GBP1, IFI16, IFI27L1, IFI27L2, IFI30, IFI35, IFI44, IFI44L, IFI6, IFIH1, IFIT1, IFIT2, IFIT3, IFIT5, IFITM1, IFITM2, IFITM3, IL1B, IRF2, IRF7, IRF8, JCHAIN, JUN, JUNB, JUND, MX1, MX2, NFKB1, NFKB2, OAS1, OAS2, OAS3, OASL, PTGS1, PTGS2, REL, RELA, RELB, TNF
